Paper: PMC10946312
Gene lists read by software from the paper's tables and supplementary files (Rummagene). Names were converted to human gene symbols, whatever the organism studied; row order is not kept.

Column: 2590-7379-bio-43-s3-7147.nxml-Cuadro_1-Concepto
Genes (10): SUPT20H, C7, PLAC8, C2, C6, C9, C12orf57, C5, C3, C4A

Column: 2590-7379-bio-43-s3-7147.nxml-Cuadro_2-Unnamed_0
Genes (6): C3, C7, C5, C4A, C2, C6
